Paper: PMC12581821 (part 3 of 3)
Gene lists read by software from the paper's tables and supplementary files (Rummagene). Names were converted to human gene symbols, whatever the organism studied; row order is not kept.

Column: supplementary_file_8_differential_splicing_events_c1_2-c2_ddaf153.xlsx-C2_ATXN3-AON-gene_symbol
Genes (1752): AACS, AAMP, AARS1, AATF, ABCA1, ABCB8, ABCD4, ABCE1, ABCF3, ABI2, ACAA1, ACAD10, ACAD8, ACADVL, ACAP3, ACAT1, ACBD3, ACIN1, ACLY, ACO2, ACOX1, ACP1, ACSL3, ACTL6B, ACTN4, ACTR1A, ACTR3, ACTR8, ADAMTS9, ADAR, ADD1, ADD3, ADGRB2, ADGRL2, ADGRL3, ADISSP, AFF4, AGAP2, AGFG1, AGO1, AGO2, AGPAT4, AGTRAP, AHCTF1, AHCYL1, AJUBA, AK1, AKAP13, AKAP8, AKNA, AKR1A1, ALDH18A1, ALS2, ALYREF, AMBRA1, AMD1, AMFR, AMMECR1L, AMOTL1, AMPD2, ANAPC15, ANK2, ANK3, ANKFY1, ANKRD10, ANKRD12, ANKRD13D, ANKRD17, ANKRD52, ANKRD54, ANKS3, ANXA6, AP1G1, AP1G2, AP2A2, AP2M1, AP3B2, AP3D1, AP5Z1, APBA2, APBB1, APC, APC2, APEH, APH1A, APLP1, APLP2, APP, APPL1, ARAP1, AREL1, ARFGAP1, ARFGAP2, ARFGEF2, ARHGAP17, ARHGAP33, ARHGEF10L, ARHGEF11, ARHGEF12, ARHGEF2, ARID1A, ARID1B, ARID4B, ARIH1, ARIH2, ARL5B, ARL8A, ARNT2, ARPC1A, ARPC2, ARPC4, ARRB2, ARRDC3, ASAP2, ASCC2, ASH1L, ASNSD1, ASPSCR1, ASXL1, ATAD3A, ATAD3B, ATF3, ATG13, ATG16L1, ATG2A, ATG3, ATG4B, ATG9A, ATP13A1, ATP5F1B, ATP5F1D, ATP5MF, ATP5MJ, ATP5PB, ATP6V0A1, ATP6V1C1, ATP6V1D, ATP6V1H, ATRN, ATRX, ATXN2, ATXN2L, AUTS2, AVIL, BACH2, BAG3, BAG6, BAHCC1, BAIAP3, BANP, BAP1, BAZ1A, BAZ1B, BAZ2A, BBC3, BBIP1, BBX, BCAT2, BCCIP, BCL2L13, BCL7B, BCLAF1, BCOR, BCR, BECN1, BICRAL, BIRC2, BIRC6, BLOC1S6, BLTP1, BLVRB, BMS1, BORCS8, BPTF, BRD1, BRD4, BRD9, BRMS1, BRPF3, BRSK2, BSCL2, BSDC1, BTAF1, BTG3, BUB3, C10orf88, C11orf58, C2CD3, C2orf42, C6orf136, C6orf89, C8orf33, CA2, CAB39L, CABIN1, CACNA1C, CADM3, CALD1, CALU, CAMSAP1, CAMTA2, CANT1, CANX, CAPRIN1, CAPRIN2, CARMIL2, CARS1, CARS2, CASC3, CASD1, CASK, CBARP, CBX4, CBX6, CBY1, CCAR2, CCDC12, CCDC57, CCDC88A, CCDC9, CCDC93, CCM2, CCNDBP1, CCNG1, CCNK, CCNL1, CCP110, CCT3, CCT4, CCT6A, CCT7, CCT8, CD320, CD63, CD99, CDAN1, CDC16, CDC27, CDC42BPB, CDIPT, CDK11A, CDK11B, CDK17, CDK19, CDK7, CDK9, CDKN1A, CDR2L, CEBPG, CEBPZ, CELF2, CELF3, CELF5, CELSR2, CELSR3, CEP104, CEP120, CEP164, CEP170B, CEP250, CEP63, CEP85, CEP85L, CEP89, CEP95, CFAP298, CHCHD10, CHCHD3, CHD2, CHD3, CHD4, CHD6, CHD8, CHD9, CHERP, CHKA, CHKB, CHL1, CHMP4A, CHMP5, CHMP6, CHMP7, CHORDC1, CHUK, CIAO1, CIAO2B, CIAPIN1, CIART, CKAP2, CLASP1, CLASRP, CLCN6, CLCN7, CLEC16A, CLINT1, CLIP1, CLIP3, CLK1, CLN3, CLPTM1, CLPTM1L, CLSTN3, CLTB, CLTC, CMC2, CMIP, CNBP, CNEP1R1, CNIH1, CNN3, CNNM3, CNOT1, CNOT12, CNOT3, CNOT6, CNOT8, CNTROB, COL18A1, COL4A1, COL4A5, COL4A6, COL6A2, COL7A1, COPA, COPB1, COPE, COPG1, COPS2, COPS5, COPS7A, COQ6, COQ7, COQ9, CPNE1, CPSF1, CPSF6, CPSF7, CREBBP, CRELD1, CRTAP, CRTC2, CRY2, CSDE1, CSNK1D, CSPP1, CSTB, CTDNEP1, CTNNA1, CTNNB1, CTNNBL1, CTSL, CTTN, CUEDC1, CUL1, CUL2, CUL3, CUL4A, CUL7, CUL9, CWC25, CWF19L1, CYB5R1, CYFIP1, CYFIP2, DACT3, DAPK1, DBN1, DBNL, DCAF1, DCAF11, DCAF15, DCAF7, DCAF8, DCC, DCLK2, DCTN1, DCTN2, DCTN4, DCTN5, DCUN1D4, DCUN1D5, DDA1, DDAH1, DDAH2, DDIT3, DDX1, DDX11, DDX18, DDX23, DDX27, DDX39A, DDX39B, DDX3X, DDX46, DDX49, DDX55, DDX56, DENND4B, DERL2, DESI2, DGCR8, DGUOK, DHDDS, DHX16, DHX30, DHX33, DHX38, DHX9, DICER1, DIP2A, DIS3, DLGAP4, DMAP1, DMPK, DNAJB2, DNAJC2, DNAJC4, DNAJC5, DNALI1, DNER, DNMT1, DNMT3A, DNTTIP1, DNTTIP2, DOCK3, DOCK4, DOLPP1, DOP1A, DOT1L, DPH7, DPM1, DPP7, DPYSL2, DPYSL4, DRAP1, DROSHA, DST, DSTYK, DTNA, DTX3, DUS1L, DUS3L, DVL2, DYNC1H1, DYNC1I2, DYNC1LI2, DYNC2I1, DYNLL2, DZIP1, DZIP3, E2F4, EAF1, EDC4, EEA1, EEF1D, EEIG1, EFCAB14, EFNA3, EFS, EGLN2, EHMT1, EHMT2, EI24, EIF1B, EIF2A, EIF2B5, EIF2S3, EIF3A, EIF3D, EIF3E, EIF3I, EIF3M, EIF4A1, EIF4A2, EIF4B, EIF4G1, EIF4G3, EIF6, EIPR1, ELAPOR2, ELAVL1, ELMO1, ELOVL5, EMC2, EMC9, EML3, ENAH, ENC1, ENKUR, ENOPH1, ENOX1, ENTR1, EOLA2, EP300, EP400, EPB41L3, EPHA2, EPS8, ERBIN, ERC1, ERCC1, ERGIC3, ESYT2, ETF1, ETV4, EVL, EWSR1, EXOC1, EXOC5, EXOC7, FAM120A, FAM13B, FAM168B, FAM193A, FAM199X, FAM204A, FAM3A, FAM3C, FAN1, FANCG, FARP2, FARSA, FBH1, FBLN5, FBN3, FBRSL1, FBXL3, FBXO31, FBXW11, FBXW2, FCF1, FDXR, FECH, FEM1B, FGFR1, FKBP4, FLCN, FLNA, FLNC, FLOT1, FLYWCH1, FMNL3, FMR1, FN3KRP, FNBP1, FNBP1L, FNBP4, FOXK1, FOXRED1, FRY, FRYL, FTSJ3, FUBP1, FUBP3, FUNDC1, FUS, FXR1, FXYD6, G3BP1, GABRB3, GADD45A, GAK, GALNT2, GAPVD1, GAR1, GART, GATAD2A, GATAD2B, GATB, GATD1, GBA2, GBF1, GCLM, GCN1, GET4, GFER, GGA1, GGA2, GGNBP2, GGT7, GIGYF1, GIGYF2, GIT1, GLE1, GLOD4, GLUL, GMPR2, GNAS, GNB1, GNB2, GNB5, GNL1, GNL3, GOLGA1, GOLGA2, GOLGA3, GOLGB1, GOLIM4, GOLM2, GPAT4, GPATCH8, GPBP1, GPBP1L1, GPN1, GPNMB, GPR107, GPR108, GPRASP1, GPRC5B, GRIA1, GRIA2, GRIK5, GRINA, GRIPAP1, GRK2, GRN, GSE1, GSK3B, GTF2A2, GTF2F1, GTF2H1, GTF2H4, GTF2I, GTF2IRD1, GTF3C1, GTF3C6, GTPBP1, HACL2, HBEGF, HCFC1, HDAC4, HDAC5, HDLBP, HECTD1, HELZ, HERC1, HERC2, HEXA, HGS, HID1, HIF1A, HIP1R, HIRA, HLA-A, HLA-B, HLA-C, HLTF, HMCES, HMGCS1, HNRNPA1, HNRNPA3, HNRNPC, HNRNPD, HNRNPDL, HNRNPH1, HNRNPH3, HNRNPK, HNRNPU, HNRNPUL1, HNRNPUL2, HPF1, HPS4, HSF1, HSP90AA1, HSPA13, HSPA4L, HSPA9, HUS1, HUWE1, HYCC1, HYOU1, HYPK, IARS1, ICE2, ID4, IFRD1, IFT57, IGF1R, IGF2R, IL6ST, ILF2, ILKAP, IMPDH2, ING3, INIP, INO80, INPP5B, INPP5E, INPP5K, INPPL1, INTS3, IPO9, IQCE, IQCJ-SCHIP1, IQGAP1, IRF3, IRF9, ISYNA1, ITCH, ITGA7, IVNS1ABP, IWS1, JMJD1C, JMJD6, KALRN, KANSL1, KANSL2, KANSL3, KARS1, KAT2A, KAT5, KBTBD2, KCMF1, KCTD3, KDM5C, KDM6B, KEAP1, KHDC4, KHSRP, KIAA0753, KIAA1191, KIDINS220, KIF1A, KIF1B, KIF1C, KIF3C, KIF5A, KITLG, KLC2, KLC4, KLF3, KLHL18, KMT2A, KMT2B, KMT2C, KMT2D, KMT5B, KPTN, KRI1, KRR1, KRT10, KTN1, L1CAM, L3MBTL1, LAMB2, LAMP1, LAMTOR1, LAMTOR3, LAMTOR5, LARP1, LARP1B, LARP4B, LARS1, LARS2, LASP1, LATS1, LDB1, LDLR, LENG1, LENG8, LGALS1, LIFR, LIG1, LIMCH1, LIMK1, LMF2, LMNA, LMNB2, LRIG1, LRP1, LRP6, LRPPRC, LRRC41, LRRC42, LRRC47, LRRC49, LRRN1, LRWD1, LSM14A, LSS, LTAP1, LUC7L3, LYPLA2, LZTFL1, LZTR1, M6PR, MACF1, MACROH2A1, MAD1L1, MADD, MAGI1, MAGOHB, MAML1, MAN1B1, MAN2A2, MAN2C1, MAP3K10, MAP4K4, MAP4K5, MAP7D1, MAPK8IP3, MAPKBP1, MARCHF5, MARCHF7, MARK2, MARK3, MARS1, MAST1, MAST3, MAT2B, MATR3, MAU2, MAZ, MBD1, MBD6, MBTD1, MCCC1, MCF2L, MCFD2, MCM2, MCM3AP, MCRIP1, MCRS1, MDGA1, MDM2, MDN1, MED11, MED13L, MED21, MED23, MED25, MED8, MEF2D, MEGF8, MEIS1, MEST, METTL17, METTL25B, METTL2B, MGAT5B, MGRN1, MIB2, MICALL1, MIDN, MIEF1, MIER3, MINK1, MKKS, MKLN1, MKNK2, MKRN1, MLC1, MLF2, MLH1, MLLT1, MLLT3, MLX, MLXIP, MMS19, MOK, MON2, MORF4L2, MPDZ, MPRIP, MRC2, MROH1, MRPL20, MRPL47, MRPS18A, MRPS18B, MRPS18C, MRPS2, MRTFA, MRTO4, MSI1, MSL1, MSMO1, MTA1, MTA2, MTDH, MTHFR, MTMR14, MTMR3, MTOR, MTSS1, MTSS2, MYCBP2, MYH10, MYO18A, MYO5A, MYT1, NAA20, NAA60, NADK, NADSYN1, NAP1L1, NAV1, NAV2, NAXD, NAXE, NBR1, NCAM1, NCAPH2, NCDN, NCKIPSD, NCOA2, NCOA4, NCOA6, NCOR2, NDEL1, NDUFAF3, NDUFS1, NDUFS3, NDUFS4, NECAP2, NECTIN1, NEDD4L, NELFCD, NES, NEU1, NF1, NFASC, NFATC4, NFIB, NFKBIA, NFRKB, NFS1, NFYC, NGLY1, NIPSNAP2, NISCH, NOC2L, NOL4, NOL4L, NOL6, NOLC1, NOMO1, NOP53, NOP56, NOTCH1, NPEPPS, NPIPA1, NPM3, NQO1, NR4A1, NRCAM, NRF1, NSD1, NSMF, NSUN2, NTPCR, NUAK1, NUAK2, NUBP1, NUBP2, NUCB1, NUDCD2, NUMA1, NUP107, NUP160, NUP214, NUP54, NUP62, NUP98, NXF1, OFD1, OGDHL, OPTN, OSBP, OSBPL7, OSBPL8, OSBPL9, OTUD5, P3H3, P4HB, PABPC1, PABPC4, PAFAH1B2, PAK1IP1, PAK3, PAM, PANK4, PAPOLA, PARD3, PAX3, PAXBP1, PAXX, PBX2, PCBP2, PCBP4, PCCA, PCF11, PCGF2, PCM1, PCNT, PCNX1, PCSK7, PCYT1A, PDCD11, PDLIM4, PDRG1, PDS5A, PDXDC1, PDXK, PDZD4, PEF1, PELP1, PER1, PEX16, PEX2, PFKFB3, PFKM, PFN2, PGAP6, PGGHG, PGK1, PGM3, PGRMC1, PGS1, PHACTR3, PHC1, PHC2, PHF1, PHF2, PHF20, PHF20L1, PHF21A, PHF21B, PHF8, PHKB, PHLDB1, PHPT1, PI4K2A, PI4KA, PI4KB, PIAS2, PICALM, PIDD1, PIK3C2A, PIK3C2B, PIP4P1, PISD, PITPNM3, PKP4, PLA2G4B, PLCG1, PLEKHA4, PLEKHB2, PLEKHG1, PLEKHG2, PLEKHJ1, PLK2, PLK3, PLOD3, PLXNA2, PLXNA3, PLXNB1, PMF1, PMPCA, PMPCB, PNISR, PNN, PNP, PNPLA2, POFUT2, POGZ, POLDIP3, POLE3, POLG, POLH, POLL, POLR1C, POLR3E, POM121, POM121C, POMGNT1, POMP, POMT1, POP4, PPFIA1, PPFIA4, PPHLN1, PPIE, PPM1D, PPM1G, PPOX, PPP1CA, PPP1R12C, PPP1R15A, PPP2CA, PPP2CB, PPP2R5D, PPP6R1, PPP6R2, PPP6R3, PQBP1, PRCC, PRDM4, PRELID1, PREPL, PREX1, PRKACA, PRKAR1A, PRKAR2B, PRKCSH, PRKD2, PRKDC, PRKRIP1, PRKX, PROSER1, PRPF19, PRPF3, PRPF4, PRPF40A, PRPF8, PRRC2A, PRRC2B, PRRC2C, PSD, PSMA4, PSMA5, PSMC3, PSMC5, PSMD10, PSMD12, PSMD13, PSMD3, PSMD4, PSMD6, PSMD9, PSME3, PSRC1, PTAR1, PTBP1, PTBP2, PTCH1, PTEN, PTK7, PTOV1, PTPMT1, PTPN12, PTPN23, PTPRA, PTPRD, PTPRF, PTPRN, PTPRS, PTPRZ1, PTRH2, PUF60, PUM1, PUM2, PXDC1, PXDN, PYCR2, PYM1, QARS1, QKI, R3HDM1, R3HDM2, RAB11FIP3, RAB14, RAB1A, RAB34, RAB35, RAB4B, RAB6A, RABEP1, RABGAP1L, RACGAP1, RAD23A, RAD23B, RAD54L2, RAF1, RALY, RANBP2, RANGAP1, RAPGEF1, RBAK, RBCK1, RBFOX2, RBL2, RBM23, RBM26, RBM27, RBM33, RBM38, RBM39, RBM42, RBM5, RBM6, RBMX, RBMX2, RBPJ, RC3H1, RCC1, RCC2, REC8, REEP2, RER1, REV3L, RFC4, RFNG, RFX4, RFX7, RGMA, RHBDD2, RHBDD3, RHOT2, RIC3, RIDA, RIN1, RIPOR2, RIT1, RMP64, RNASEK, RNF126, RNF138, RNF14, RNF145, RNF185, RNF187, RNF19A, RNF2, RNF220, RNF4, RNF40, RNF44, RNH1, RNPS1, ROCK2, ROGDI, RPA1, RPA2, RPAIN, RPE, RPL10A, RPL12, RPN2, RPS21, RPS25, RPS27A, RPS27L, RPS5, RPS6KB1, RPS6KB2, RPS9, RRAD, RRAGC, RRM2B, RRN3, RRP1, RRP12, RRP8, RTCB, RTF1, RTF2, RTN4, RUBCN, RUFY3, RUNDC3A, RUSF1, SAFB, SAFB2, SAMD4B, SARAF, SART1, SBF1, SCAF1, SCAF4, SCAMP3, SCAMP4, SCAP, SCARF2, SCFD1, SCO1, SCRIB, SCYL1, SCYL2, SDAD1, SDHAF2, SDHD, SEC11A, SEC14L1, SEC16A, SEC22B, SEC23IP, SEC24A, SEC24C, SEC31A, SEC31B, SEC61A1, SECISBP2, SEL1L, SELENOH, SELENOO, SELENOS, SEMA4C, SEMA5B, SEMA6A, SENP6, SEPHS1, SEPTIN2, SEPTIN9, SERBP1, SERPINE1, SESN1, SESN2, SESN3, SETBP1, SETD1A, SETD2, SETD5, SETD7, SETDB1, SETX, SEZ6, SF1, SF3A1, SF3A3, SF3B1, SF3B2, SF3B3, SF3B6, SGPL1, SGSM2, SH3BP4, SH3BP5, SH3GLB2, SHC1, SHF, SHFL, SHMT2, SIDT2, SIK3, SIL1, SIN3B, SIPA1, SIPA1L2, SIRT1, SIRT2, SIRT3, SKA2, SKIC2, SKIC3, SLBP, SLC12A7, SLC20A2, SLC25A11, SLC25A15, SLC25A18, SLC25A25, SLC25A32, SLC25A46, SLC2A4RG, SLC36A4, SLC38A1, SLC38A2, SLC38A7, SLC39A7, SLC39A9, SLC3A2, SLC44A2, SLC71A1, SLC9A8, SLIT1, SLK, SLMAP, SLTM, SLU7, SMAD5, SMARCAD1, SMARCC1, SMARCC2, SMC1A, SMCHD1, SMG6, SMG7, SMG9, SMU1, SMYD5, SNAP23, SNAP91, SNAPC2, SNAPC4, SND1, SNRNP40, SNRNP70, SNRPA, SNRPC, SNRPN, SNU13, SNX1, SNX12, SNX19, SNX32, SNX5, SOCS7, SOD1, SORBS1, SORBS2, SPAG9, SPATA13, SPECC1, SPECC1L, SPG21, SPG7, SPIN1, SPIRE1, SPNS1, SPOUT1, SPSB3, SPTAN1, SPTBN2, SPTLC1, SQLE, SRCAP, SREBF1, SREBF2, SREK1, SRF, SRGAP3, SRP14, SRP19, SRPRA, SRRM1, SRRM2, SRRT, SRSF1, SRSF11, SRSF4, SRSF7, SS18, SS18L1, SSB, SSBP3, ST6GALNAC5, STAG2, STAM, STAT1, STAT3, STAU1, STIP1, STK11, STK11IP, STK36, STK40, STRADA, STRAP, STRIP1, STRN4, STT3B, STX4, STX5, STXBP3, SUB1, SUGP1, SULF2, SUMO3, SUPT5H, SUPT6H, SYMPK, SYN1, SYNCRIP, SYNE1, SYNE2, SYNGAP1, SYNM, SYNRG, SYT14, TAB2, TACC1, TAF1, TAF15, TAF2, TAF4, TAGLN3, TANC2, TANK, TARBP2, TARS1, TASOR, TAX1BP1, TBC1D10B, TBC1D15, TBC1D23, TBC1D25, TBC1D9B, TBKBP1, TBP, TCEAL1, TCF12, TCF20, TCF25, TCF3, TENT4A, TFCP2, TFDP2, TGFBRAP1, TGS1, THOC2, THOP1, THTPA, TIAL1, TIAM1, TIGAR, TIMM17A, TIMM23, TIMM50, TIMM9, TIMMDC1, TINF2, TLE1, TLE3, TLE4, TLN1, TM9SF4, TMBIM6, TMEM222, TMEM242, TMEM43, TMEM98, TMOD3, TNC, TNFRSF10B, TNFRSF10D, TNFRSF12A, TNIK, TNK2, TNKS, TNKS2, TNPO2, TNRC18, TNRC6C, TOLLIP, TOMM22, TOP2B, TOP3A, TOPBP1, TP53BP1, TP53I3, TPD52L2, TPM1, TPM2, TPP1, TPR, TPST1, TRA2A, TRAF7, TRAFD1, TRAK1, TRAPPC10, TRAPPC3, TRIM2, TRIM28, TRIM3, TRIM44, TRIM47, TRIM8, TRIO, TRIP12, TRIP6, TRMT1, TRMT6, TRMU, TRNAU1AP, TRO, TRPM7, TSC1, TSC2, TSLIG3A, TSPYL2, TSR1, TSR3, TSTD2, TTC17, TTC28, TTC3, TTC31, TTC33, TTC38, TTC4, TTLL3, TTLL4, TTYH1, TUBB2A, TUBGCP6, TXLNA, TXLNG, TXNRD1, U2AF2, UBA5, UBE2A, UBE2D3, UBE2K, UBE2N, UBE2Q1, UBE2V1, UBE2V2, UBE3C, UBE4A, UBE4B, UBN1, UBP1, UBQLN4, UBR1, UBR2, UBR4, UBR5, UBXN1, UBXN4, UBXN6, UBXN8, UCK1, ULK1, ULK2, UNC45A, UNC50, UNC79, UNK, UPF1, UQCC1, URB1, UROD, USE1, USF1, USF2, USP14, USP15, USP16, USP19, USP31, USP4, USP47, USP48, USP54, USP7, USP8, USP9X, USPL1, UTP6, UVSSA, VANGL2, VAPA, VARS2, VAV2, VEZF1, VEZT, VHL, VPS16, VPS26B, VPS39, VPS4B, VPS50, VPS52, VPS8, VRK3, WAC, WAPL, WARS1, WASF3, WASHC2A, WASHC5, WASL, WBP1, WBP4, WDFY3, WDR11, WDR12, WDR13, WDR19, WDR26, WDR33, WDR45B, WDR70, WDR73, WDR74, WDR82, WDR90, WHAMM, WHR1, WIPF2, WIPI2, WNK1, WSB2, XPC, XPNPEP1, XPO1, XPO6, XPOT, XRCC6, XRN2, YBX3, YIPF2, YME1L1, YTHDC1, YTHDF3, ZBTB17, ZBTB40, ZC3H18, ZC3H3, ZC3H4, ZC3H7B, ZCCHC14, ZDHHC16, ZDHHC17, ZDHHC8, ZER1, ZFAND5, ZFAND6, ZFC3H1, ZFR, ZFX, ZFYVE26, ZMAT5, ZMPSTE24, ZMYM4, ZMYM5, ZMYND8, ZNF142, ZNF177, ZNF251, ZNF263, ZNF264, ZNF274, ZNF302, ZNF333, ZNF335, ZNF33A, ZNF350, ZNF384, ZNF398, ZNF414, ZNF451, ZNF512, ZNF558, ZNF606, ZNF608, ZNF615, ZNF638, ZNF649, ZNF76, ZNF770, ZNF780B, ZNF787, ZNF84, ZNF841, ZNF92, ZRANB2, ZXDC, ZYX, ZZEF1

Column: supplementary_file_8_differential_splicing_events_c1_2-c2_ddaf153.xlsx-C1_2_ATXN3-AON2-gene_id; supplementary_file_8_differential_splicing_events_c1_2-c2_ddaf153.xlsx-C1_2_ATXN3-AON2-gene_symbol
Genes (58): ANKMY2, ANKRD10, BCLAF1, BECN1, C19orf53, CHD9, CLIP2, CPT1C, DCUN1D5, DROSHA, EZH2, FHOD3, FOXP2, FXR1, GMPR2, HDLBP, HIBCH, KCTD3, LYRM1, MARK3, MCM3AP, MED10, MED21, MTHFR, NBR1, NDUFS1, NLE1, NUCB1, P4HB, PAPOLA, PCBP2, PMPCB, PPP4R2, PROSER1, PRPF8, PRRC2B, PTBP2, RBM5, RPS3A, SERTAD4, SETBP1, SGSM2, SMARCC2, SNX17, SUPT20H, TAF15, TIMMDC1, TMEM126B, TSPO, TSR3, UBAP2L, UBE2K, UBR7, USP32, USP4, VEZF1, VPS35L, ZMYND8

Column: supplementary_file_8_differential_splicing_events_c1_2-c2_ddaf153.xlsx-C1_2_ATXN3-AON2-whippet_complexity
Genes (5): KRT1, KRT3, KRT4, KRT5, KRT9

Column: supplementary_file_8_differential_splicing_events_c1_2-c2_ddaf153.xlsx-C2_ATXN3-AON2-gene_id; supplementary_file_8_differential_splicing_events_c1_2-c2_ddaf153.xlsx-C2_ATXN3-AON2-gene_symbol
Genes (446): AARS1, ABCA1, ABCE1, ACAA1, ACBD3, ACTN4, ACTR1A, ADRM1, AEBP1, AFF4, AGPAT4, AIFM2, AMOTL1, AMPD2, AP2M1, APBB2, APEH, APH1A, AQR, ARHGEF11, ARHGEF12, ARHGEF2, ARIH2, ARPP19, ARRDC3, ASAP2, ASNSD1, ASPH, ATF3, ATP5PB, ATP6AP2, ATP6V0A1, ATP6V0B, ATP6V1B2, ATPAF1, ATPAF2, BAZ1B, BBC3, BCAN, BCAS3, BCCIP, BCLAF1, BCR, BECN1, BICDL1, BIRC2, BIRC6, BLTP1, BMP1, BMPR2, BPTF, BRPF3, BTN2A1, BTN2A2, C19orf53, C2orf80, CABIN1, CALD1, CARS1, CBR4, CC2D1A, CCDC12, CCNG1, CCNL1, CCT5, CD276, CD44, CDK19, CEP104, CEP85L, CHD2, CHD8, CHD9, CHERP, CLK1, CLK2, CLPTM1L, CNBP, CNN2, COMMD10, COMMD9, COPZ1, CPSF7, CPT1C, CRISPLD1, CTIF, CTTN, CWC25, DCTD, DCUN1D5, DDX3X, DDX49, DENND4B, DHX33, DHX36, DHX38, DHX9, DIS3, DLG5, DLGAP4, DMPK, DMTF1, DNAJC25, DNALI1, DNM1L, DPF1, DROSHA, DYRK1B, DYRK4, E2F4, EDC4, EEA1, EIF4A1, EIF4B, EIF4G1, ELOVL5, EML3, ENKUR, ENOPH1, EPHA2, EXOC6, EXOC7, EZH2, FAM193A, FAM3A, FARSB, FKBP4, FLNC, FRY, FUS, FXR1, FXR2, FYN, FZD6, GADD45A, GBF1, GET4, GFM2, GIGYF2, GMPR2, GNL3, GOLGA1, GPALPP1, GPBP1, GPN1, GPRASP2, GRIPAP1, GTF2F1, GTPBP1, HCFC1R1, HCFC2, HDAC6, HDLBP, HERC1, HEXA, HLA-B, HLTF, HM13, HMGCR, HMGCS1, HNRNPD, HNRNPDL, HNRNPH1, HPF1, HPS1, HSP90AA1, HSPA5, HTATSF1, HUWE1, ID4, INIP, INPP5B, IPO9, ISOC2, IST1, ITGA6, KAT5, KBTBD2, KCTD3, KIAA0753, KITLG, KMT5B, KPNA1, KRI1, L3MBTL1, LAMTOR3, LARP1B, LARP4B, LEF1, LEPROT, LIMK1, LZTFL1, MAGI1, MAN2B1, MAP2K7, MAP4K4, MARK3, MAZ, MCAM, MCM3AP, MCRIP1, MDM2, MED10, MED21, MED8, MEN1, MGA, MIER3, MINK1, MIOS, MLF2, MLXIP, MON2, MORF4L2, MPDZ, MSMO1, MTDH, MTHFR, MTMR14, MYBBP1A, MYEF2, MYL6, MYO9B, NAB2, NADK, NAV1, NAV2, NBR1, NCOA6, NCOR1, NDUFS1, NDUFV3, NFKBIA, NFRKB, NKIRAS2, NOLC1, NOTCH1, NOTCH3, NPDC1, NPM3, NSMF, NTMT1, NUCB1, NUMA1, NUP188, NUP54, NXF1, OSBP, OSBPL2, P4HB, PAK1IP1, PAPOLA, PAXBP1, PBX2, PCBP2, PCF11, PCYT2, PDCD6, PDLIM5, PGK1, PHF1, PHF3, PIK3C2A, PKN2, PLEKHA5, PLK2, PLK3, PMPCB, PNISR, PNPLA2, PNPLA6, POLDIP3, PPIA, PPP1CA, PPP1R15A, PPP2CA, PPP2CB, PPP2R2D, PPP2R5D, PPP4R2, PPP6R2, PREPL, PRKCSH, PRKD2, PROSER1, PRPF8, PRRC2B, PRRC2C, PSIP1, PSMA5, PSMB8, PSMD10, PSMD11, PSME2, PSME4, PTBP2, PTPN23, PTPRN, PTPRZ1, PUF60, PYCR1, R3HDM1, R3HDM2, RABGAP1, RBM27, RBM39, RBM5, RELB, REPIN1, RGMA, RHOBTB3, RIDA, RIOK3, RIT1, RNASEK, RNF138, RNF40, ROCK2, RPA2, RPS3A, RPS5, RRAGC, RRM2B, RSRC2, SAC3D1, SAFB2, SBF1, SCAF8, SCAMP4, SCRIB, SEL1L, SEL1L3, SELENOK, SENP6, SERPINE2, SF1, SF3A1, SGPL1, SGSM2, SIK3, SIN3B, SIPA1L2, SLC12A7, SLC31A1, SLC41A1, SMARCAD1, SMARCC2, SMG7, SNPH, SNRNP70, SNRPN, SNX17, SORBS1, SP1, SPAG9, SPECC1L, SPEN, SPRED2, SPRY4, SQLE, SREK1, SRRT, SRSF11, SRSF4, SSBP4, STK11IP, STK36, STRBP, SUCLA2, SUPT20H, SYNGAP1, TAF1, TAF15, TAF4, TANK, TCHP, TCTN1, TFCP2, THAP3, THOC2, TIMMDC1, TLK1, TMEM126B, TNK2, TNKS2, TOM1, TP53BP1, TPP1, TPR, TRA2B, TRIM2, TRIO, TRIP10, TRIP12, TRIP6, TRPM7, TRRAP, TSPYL2, TSR3, TTC4, TUBGCP6, TVP23B, TXLNA, TXLNG, TXNRD1, UBAP2L, UBE2K, UBR4, UBR7, UFSP2, USE1, USF1, USF2, USP14, USP16, USP32, USP4, USP9X, USPL1, VARS2, VEZF1, VPS11, VPS16, VPS35L, VPS52, WDFY3, WNK1, XPC, YAP1, YEATS2, YES1, YTHDF3, ZBTB21, ZC3H18, ZDHHC16, ZFYVE16, ZKSCAN5, ZNF207, ZNF326, ZNF451, ZNF598, ZNF638, ZNF740, ZNF770, ZSWIM8, ZW10

Column: supplementary_file_8_differential_splicing_events_c1_2-c2_ddaf153.xlsx-ATXN3-AON_shared_C1_1_1_2_2-gene_id; supplementary_file_8_differential_splicing_events_c1_2-c2_ddaf153.xlsx-ATXN3-AON_shared_C1_1_1_2_2-gene_symbol
Genes (174): AAMP, ACLY, ACTR3, AKAP13, ANK3, AP1G2, APBA2, APBB1, APLP1, ARHGEF10L, ARID1A, ARRB2, ATG13, ATG3, ATRX, ATXN2L, AUTS2, BAHCC1, BAP1, BCLAF1, BECN1, BLTP1, CADM3, CBY1, CCDC88A, CCT7, CD63, CDK11B, CELF3, CELSR3, CEP170B, CFAP298, CIAO1, CLK1, CLSTN3, COL7A1, COQ9, CPSF7, CSNK1D, CUL1, DACT3, DAPK1, DGUOK, DNALI1, DST, E2F4, EIF4B, ERC1, FLOT1, FRYL, FXYD6, GAK, GIGYF1, GIGYF2, GLOD4, GNB1, GOLGA3, GRIPAP1, GSE1, GTF2I, HERC1, HERC2, HNRNPD, HNRNPH3, HNRNPU, HSPA13, HUWE1, HYOU1, ING3, INIP, KALRN, KIAA1191, KLHL18, LRRC41, LSM14A, MAP4K4, MARK2, MAU2, MED8, MEIS1, MIDN, MINK1, MPRIP, MRPS18B, NAP1L1, NCOA6, NELFCD, NFYC, NOLC1, NUCB1, NUP107, NUP54, OTUD5, PAM, PEF1, PER1, PEX16, PHF21A, PLEKHJ1, PNISR, POM121, PPIE, PPP1R12C, PPP6R3, PRKAR2B, PRRC2C, PSD, PSMA4, PSMD3, PTBP1, PTBP2, PTK7, PTPRD, PUM2, R3HDM2, RFC4, RFX4, RNPS1, RUSF1, SCAF1, SCAP, SDHAF2, SEC22B, SECISBP2, SEMA5B, SEPHS1, SF1, SF3A3, SF3B2, SGSM2, SIRT3, SMARCC2, SNAP91, SNRPN, SPECC1L, SPOUT1, SREK1, SRP14, SRSF4, ST6GALNAC5, STRN4, SUPT6H, SYNRG, TAB2, TIMM17A, TLE3, TLN1, TMBIM6, TMEM242, TNIK, TNKS, TNRC6C, TOP2B, TRIM2, TRIM8, TRIO, TRIP12, TRO, TSTD2, UBE2V1, ULK2, UNK, UTP6, VANGL2, VEZF1, WBP1, WNK1, XPC, YIPF2, ZMYND8, ZNF33A, ZNF512, ZNF608, ZZEF1
